Paper: PMC6875016
Gene lists read by software from the paper's tables and supplementary files (Rummagene). Names were converted to human gene symbols, whatever the organism studied; row order is not kept.

Column: JO2019-6084012.nxml--Target_molecule
Caption: and ICAM-1 are preclinically developed, and several of them are in clinical trials [83–92] (**Table 3**)  Investigational monoclonal antibodies in MMCD138CD56CD40CD74BAFFBCMAGRP78IGF-1RICAM-1CD26
Genes (9): CD40, CD74, DPP4, HSPA5, ICAM1, NCAM1, SDC1, TNFRSF17, TNFSF13B
